Paper: PMC4626853
Source: Rummagene, which extracts columns of genes from supplementary tables. Genes are given as human symbols even where the study used another organism, and not in the table's order.

Column: mbo005152517st5.docx-0-Protein
Caption: into a combined ranked list in the order of decreasing centrality (or vulnerability) (see **Table S5**)  Ranked lists of protein vulnerability in butyrate or propionate metabolism. These ranks for butyrate (A) and propionate (B) were aggregated from those six network topological properties mentioned in the text of the article  Table S5, DOCX file, 0.02 MB
Genes (14): AACS ACADS ACAT2 ACSM3 ALDH5A1 BDH1 ECHS1 EHHADH HADH HADHA HMGCL HMGCS1 L2HGDH OXCT1

Column: mbo005152517st5.docx-1-Protein
Genes (15): ACAT2 ACSS2 ACSS3 ALDH6A1 ECHS1 EHHADH HADHA HIBCH LDHA MCEE MMUT PCCA PCCB SUCLA2 SUCLG1

Column: mbo005152517st3.docx-0-Protein
Caption: P11169 were the most downregulated genes in the list. The results (Fig. 2B; see **Table S3**)  Fifteen most up- or downregulated genes from the phytochemical targets and associated reactions (if the genes are enzymes). (A) Most upregulated genes. (B) Most downregulated genes  Table S3, DOCX file, 0.02 MB
Genes (15): ACAT2 AK3 ALDH1A3 ECHS1 ENO1 ETFA GAPDHS HADH HOGA1 METTL15 PC RFC4 SLC22A1 STOML2 TXN2

Column: mbo005152517st3.docx-1-Protein
Genes (15): ABCA1 ABCE1 ACOT8 ADH5 CLYBL DBT DLST DNAJB1 GSTO1 LIPT1 OXA1L POLR1B RFC3 RPS3 SLC2A3
